Paper: PMC10164954
Gene lists read by software from the paper's tables and supplementary files (Rummagene). Names were converted to human gene symbols, whatever the organism studied; row order is not kept.

Column: DataSheet1.docx-1-Upstream_Regulator; Table2.XLS-top_20-Supplementary_Table_S2_Top_20_upstream_regulators_of_terminal_erythroid_differentiation_predicted_between_ortho_and_pro_from_mouse_bone_marrow_via_IPA_analysis
Caption: Click here for additional data file
Genes (19): CD40LG, FOXO1, HDAC2, IFNAR1, IFNG, IL5, IRF3, MYD88, SMARCA4, SPI1, SPIB, STAT1, TGM2, TICAM1, TLR3, TLR7, TLR9, TNF, UCHL1
